Paper: PMC11546618
Source: Rummagene, which extracts columns of genes from supplementary tables. Genes are given as human symbols even where the study used another organism, and not in the table's order.

Column: ijms-25-11611.nxml-Table_3-Gene
Genes (10): ABCC4, TUBB8B, FZD8, FAM117B, PDGFA, SMARCD3, KPNA4, TRIML2, TRIM50, ANKRD42
